Source: Rummagene, which extracts columns of genes from supplementary tables. Genes are given as human symbols even where the study used another organism, and not in the table's order.

Genes (5): C5, C4A, C2, C3, PLEKHM1
Column: ao1c04154.nxml--relative_LSPR_response

Paper: PMC8655786
